Paper: PMC11086901 (part 4 of 6)
Gene lists read by software from the paper's tables and supplementary files (Rummagene). Names were converted to human gene symbols, whatever the organism studied; row order is not kept.

Column: pbio.3002607.s031.xlsx-C1vsC234-S7_Data_Differentially_expressed_proteins_in_the_Knight_ADRC_Knight-C1_vs_Knight-C234
Genes (476): EFNB2, CHKB, STX1A, CTSA, TNFSF8, CRELD1, PLAT, ASGR1, PDCD1LG2, EPHA1, ACE2, CCL13, ECE1, BRF1, GFAP, NCAM1, STUB1, MMP17, ICAM2, MSN, CD4, PTGS2, TSLP, HMOX2, PPIB, IL1RAP, FLRT1, PDE1A, UFM1, SH2D1A, IL15RA, TYK2, MIF, PPP3R1, LILRB1, CMPK1, ANGPT1, EFNB3, HDAC8, GRK2, DKK4, PLXNC1, PGM1, IL10RB, MAP2K1, EFNA3, CAPG, EDAR, ECM1, NOTCH1, TNFRSF17, ABL2, CDNF, MAPK11, SMAD3, GRB2, CD55, F10, LGMN, CCDC80, TGFB1, APP, APOE, KAT6A, METAP1, CD36, MMP3, NTRK1, CSF3R, TIMP3, CASP3, SSRP1, DPT, PRKCA, MSR1, GRN, APOB, AREG, ACVRL1, EFNA2, TNFRSF11A, HIF1A, KYNU, PDPK1, HMGB1, TNFRSF13B, PLA2G2A, FAM3D, NAMPT, ACY1, PARK7, AMH, PRDX6, PLG, IL1RAPL2, TIMP2, MMEL1, DYRK3, CMA1, KDR, GDF5, DIABLO, CD40LG, SERPINA4, TG, ISG15, IL1B, CDH15, MAPKAPK3, MMP16, IL3RA, CCL28, TNFRSF9, SMOC1, FGF7, DCTN2, GAPDH, MST1R, PRKCQ, YES1, SET, TPT1, ARPP19, VEGFC, CKM, L1CAM, BCL2, YWHAE, BTK, CDC42BPB, CD5L, CD48, PDXP, TNFSF9, BMPR2, CCL20, BMP6, SERPING1, EEF1B2, FUT5, FGF16, CD22, ENTPD3, AIP, PDE7A, DLL4, UFC1, KLRK1, CALR, EIF5, PRKCI, NOTCH3, PKM, IL17RA, FCGR3B, IL2RG, LRPAP1, NSFL1C, TNFRSF21, UBE2I, KIF23, PSMD7, ANXA1, PRKCD, PLAUR, SNRPF, TBK1, PDGFRB, BIRC5, VTA1, PSME1, TPI1, FYN, RPS27A, GDF9, MAP2K2, IL12RB2, JAML, MPO, IL6R, ADM, CD84, IL11, FABP3, PRDX1, CAMK2A, JUN, MET, SBDS, NACA, EGFR, CA4, TPO, PLA2G10, KRT18, GPD1, CKB, VIP, EPB41, UBE2L3, KLK8, MBL2, NID1, PRKACA, IL34, DUSP3, PDE11A, A2M, EPHB6, LSAMP, CNTN2, THBS1, IGFBP4, FGFR2, HAT1, NTN4, VAV1, DSG1, FGF6, S100A6, LTA4H, COMMD7, SMPDL3A, EIF4H, RTN4R, BCAR3, LIN7B, PRDX5, SPINT1, DAPK2, CSRP3, MBD4, HAVCR2, CSNK2A1, LGALS8, ANP32B, FCN1, PTH, VSIR, C7, MATN2, BGN, CD59, ADGRE2, RPS3A, HAAO, BMPR1A, AGT, GFRA3, FAM107B, INHBA, NAAA, DNAJC19, CNDP1, PEX5, SCARB2, IGF1, PSMA2, HNRNPA2B1, CD38, DCN, F5, CSK, GNLY, AFM, SPHK2, SKP1, GPNMB, MAPK14, CAMK2D, MEPE, PIM1, H3C1, FCGR1A, RPS6KA3, MASP1, MCL1, HSD17B10, TBP, PAK6, SELE, TNFRSF10B, PPA1, HSPB1, RAC1, FGF1, MSLN, CXCL13, SERPINC1, CD200R1, LGALS4, FGF9, PROC, FER, ALCAM, PDIA3, SIGLEC7, RPS6KA5, MFGE8, SEZ6L2, HSPA1A, CDH12, OPCML, SERPINA3, KIT, CSF1R, TNFSF18, MATN3, IFNL1, EDA, CD226, HSPA8, ESD, SIRT2, HIPK3, VEGFA, GSTP1, CRLF2, FGF20, IL4, FST, PDGFB, NMT1, SEMA3A, HMGN1, STK17B, FRZB, ACP5, PPID, CHIT1, CRTAM, MAPK8, GFRA1, TF, IL22, PRL, F9, TNC, AZU1, METAP2, ANGPTL3, FCGR2A, LYN, DDR1, SECTM1, KIR2DL4, LGALS2, NTRK2, MFRP, ZAP70, DHH, SOD1, NRP1, YWHAB, FLT3, POR, PRSS27, ENTPD1, PLXNB2, CLU, IL17RB, DKKL1, EFEMP1, SNX4, IL1RN, TGFBR2, STAB2, KLK13, XPNPEP1, KPNB1, CST7, MAPK1, ADIPOQ, SFTPD, THBS4, SRC, TNFSF15, ING1, PTK2, SEMA6A, UBB, EPHA3, ARID3A, PGD, HDGFL2, YWHAZ, CFHR5, SLITRK1, SMAD2, AURKB, TGFBR3, TNNT2, NUDCD3, MED1, TFPI, SERPINA1, PECAM1, CXCL5, CAMK2B, TNFRSF18, CD93, EPHB4, CDKN1B, FABP5, ERP29, IGF2R, DNAJB1, IL3, ARSA, BST1, CD47, PDE2A, NID2, CXCL1, SELL, HAPLN1, CTSH, IFNA10, ERBB3, LDHB, CSF1, ICOS, FGF2, CAMKK1, ERBB2, STAT6, RPS3, SHC1, STIP1, TPM4, GDF15, IL25, HEMK2, PRSS22, SPP1, BDNF, TACSTD2, PTPN6, FOLH1, IMPDH1, IL23R, FGFR1, CTSG, CA9, CRYZL1, GDI2, CNTN1, AKR7A2, CAMK1, NOG, ACVR1B, KREMEN2, EIF4G2, PSME3, CTSD, KLK14, CLEC11A, NTRK3, CHEK1, TPSG1, IL6ST, TNFRSF1B, STAT3, ANK2, BAD, NBL1, FGFR4, CD300C, CD177, RGMB, SUMO3, CTSB, PRKCB, FGF8, ESR1, IFNB1

Column: pbio.3002607.s031.xlsx-C2vsC134-S7_Data_Differentially_expressed_proteins_in_the_Knight_ADRC_Knight-C2_vs_Knight-C134
Genes (645): PGLYRP1, UBC, HPGD, KLK8, OPCML, NR3C1, ANXA6, PDGFRB, IL2RA, SLITRK5, CCL25, MATK, TGFBR2, TIMP3, SERPING1, KPNA2, SERPINA5, CLEC11A, ANXA5, PTPN11, IL5RA, TF, MPO, SPARCL1, CCL1, SFN, FAM3D, VIP, NTRK2, DSG1, CAMK2D, TIMP1, SPOCK2, KIF23, DCTPP1, MSLN, PPIF, GNS, DDR1, WIF1, CCL20, ATP5PO, ECE1, BIRC5, MSTN, PLA2G5, TNFRSF13B, SOD3, SIRT2, IL17RA, BDNF, JAML, REN, RSPO2, MEPE, CCL21, VCAM1, MRC1, VEGFD, NACA, CHRDL1, CCL28, SHH, INHBA, NRXN1, DKK1, PPBP, FCGR2B, COL23A1, SERPINA6, SNCA, MATN2, CHEK1, FST, EIF5, MPL, HMGB1, PRDX1, NME1, AGT, IL20, SPOCK1, OSM, ENTPD3, DCTN2, AURKA, ROBO2, MFGE8, BMP10, NCR2, ABL1, CAMK2B, CDON, BRF1, EFNA5, BMP6, RPS3, IDS, PRDX5, EFNA2, CXCL8, LRP1B, MDK, GFRA3, C5, CADM3, SIGLEC14, PDE7A, TNFSF18, IL6R, MMP3, VEGFC, IL22, EPHA10, EPHA3, SERPINA1, DLL4, IL1B, IGFBP6, SELE, F3, SEMA3A, IGFBP4, IL17B, KIR3DS1, IL22RA1, GAPDH, GZMH, IL16, CALR, EPHA1, IL3RA, MMP13, BCL2, CDH15, LGMN, C3, IGFBP1, PSMA1, TSLP, PSPN, EDA, CHGA, NRCAM, GP1BA, CMPK1, PTH, PTPN2, IGF1, UBE2L3, CNTN5, BCL2A1, FABP5, LRP8, AZU1, SEMA6A, ANGPT2, CA4, PROC, EGFR, UFC1, L1CAM, IGF2R, DCN, C1QBP, ESAM, STK17B, CTSH, CD109, APOD, FUT5, IL1RAP, USP25, SPINT2, CDNF, EIF4EBP2, A2M, EIF4A3, CAPG, FGF2, PCSK7, HBEGF, EFNA3, TNFSF9, PDCD1LG2, TPM4, ARPP19, MMEL1, IL23R, NXPH1, TNFRSF11B, YWHAE, MAPK11, ECM1, CD226, ICOS, HS6ST1, MAP2K4, RXFP1, CLIC1, CYCS, TACSTD2, PRTN3, RPS6KA5, BTC, CD177, GOT1, BST1, IL11, ADAMTS15, PDXP, IL34, APCS, CSRP3, JAM3, ANGPT1, DKK4, TPM1, NRXN3, MAPKAPK5, SBDS, TNFSF8, TGFBR3, GSTA3, FAM107B, RARRES2, FGF16, EIF5A, ACP5, FLRT1, NTN4, IL37, CLU, TBK1, CD84, NTRK3, STAB2, DYNLL1, MRC2, ACAN, GRAP2, BTK, DKKL1, GFAP, CSF3R, RET, TPO, IL36A, CCL15, PSMA6, CXCL6, EFNB3, NOTCH3, MDM2, ANGPT4, DAPK2, S100A6, TGFB1, HNRNPAB, HIF1A, BAD, ARSA, CRTAM, LRIG3, CTSS, CRISP3, CHST2, YWHAQ, C2, RNF43, CA13, EEF1B2, ACVRL1, ANXA1, HSPA1A, SHC1, IL17D, CCL27, KYNU, ACVR1B, FGFR2, HGFAC, SECTM1, HSD17B1, CHKB, XRCC6, SET, MMP14, CDKN1B, KDR, KREMEN2, HSPD1, VTN, LGALS2, S100A12, UNC5C, IGFBP7, CRK, FGF5, ZAP70, GPD1, CNTF, PRKCG, RNASEH1, IL13RA1, SEMA5A, CA1, IFNB1, PDE9A, AKR1A1, RSPO3, TPSG1, PTHLH, ERBB3, PRLR, PPID, GREM1, TYRO3, CCN4, CCL13, BMPR1A, THBS4, SPP1, RPS7, CCL22, ADGRE2, CADM1, PEX5, SERPINA10, BCAR3, CD36, UBE2G2, CCL5, ING1, FGF6, SLITRK1, IGFBP5, CSNK2A1, PRDX6, FGF12, TBP, TYMS, IL1R1, HTRA2, FGR, LDHB, IGFBP3, CRLF2, IL25, FLT3LG, IL10RB, AIMP1, LGALS4, SELP, NAPA, TNFRSF11A, DYNLRB1, BCL2L2, CDH1, MBL2, PPP3R1, AURKB, CAMKK1, CSF1, FGF7, JAK2, CDH2, MED1, CAMK2A, PAK5, IL2RG, TPT1, APOE, PLG, TNFRSF17, TG, KIRREL3, NOTCH1, VAV1, MSN, MMP17, PPIB, UBB, NID2, DBNL, CST4, TPM2, KAT6A, SMAD3, THBS1, NBL1, RAC3, FOLH1, ERBB2, TNFRSF9, BMPR2, KIR2DL4, AGER, HMGN1, FGF8, SKP1, CHL1, LGALS9, IL6, PRKCD, FGF17, CNTN2, P4HB, CKAP2, IBSP, GRK2, STK16, EFNA4, CD200R1, PKM, ADAMTS4, FGF9, RGMB, FGF18, OMD, TFPI, AMIGO2, TOP1, CD63, KLK3, SFTPD, SH2D1A, EPHB2, CFD, NCR1, LGALS3, PLAUR, CD200, TLR4, PDPK1, F9, CLC, CPE, NME2, HINT1, KRT18, PIANP, IL12RB2, EPHA2, XCL1, CD40LG, MMP8, PAPPA, PECAM1, CASP10, IL1A, IL1RAPL2, CTSA, ICAM2, HAPLN1, TNFSF11, AREG, LYVE1, DDC, APOB, EPHB4, UNC5D, PTGS2, NTN1, CRELD1, DPP7, ERP29, EIF4H, SIGLEC7, AFM, CSF1R, TNC, SERPINE1, GDF15, NRP1, IDUA, FGF20, MBD4, ARSB, PAFAH1B2, PROK1, PDE1A, RPS3A, EFEMP1, CD22, PAK6, CFC1, CD47, CHEK2, CDH6, LGALS7, IFNL1, LYN, ASGR1, AKR7A2, MFRP, EPS15L1, PDK1, PRSS22, PIK3CG, CFHR5, ENTPD1, SPON1, GP6, CCL11, H1-2, CXCL13, ATP5F1B, RGMA, RBP4, NEGR1, IL24, C7, HMOX2, CNTN4, BSG, HDAC8, DHH, PDE5A, SPARC, CASP2, WFIKKN2, AGR2, PF4, WNK3, EHMT2, CCDC80, IL10RA, COL18A1, HEMK2, CLEC7A, CD300C, JUN, ADAM9, LIFR, GSTP1, CXCL10, KLK11, CCL4L1, IFNL2, KLK6, HSPA8, CBX5, SLAMF7, JAM2, TEC, IL1RN, DYRK3, IFNA2, PRKACA, NOG, SIGLEC6, SEZ6L2, SOD2, DNAJC19, GRN, CYP3A4, TGFB3, TNFSF13B, KLK14, CTSE, GFRA2, ACE2, CA9, IL36B, NCAM1, CSF3, HK1, FRZB, ANP32B, TK1, NTRK1, DDX19B, HGF, TIE1, FGF4, BMX, ANGPTL3, BMP7, IL17RC, GDI2, LTBR, CXCL1, PSMD7, CD93, TNFRSF13C, BGN, KLK12, PTK2, TNFSF4, GSN, LMNB1, IL18R1, KIT, F7, IL20RA, TPSB2, FGF1, CA10, MATN3, FGF19, CXCL16, H2AC25, EDAR, TNNT2, NLGN4X, EFNB1, LTA4H, CCL24, TNFRSF18, DDR2, PLA2G10, FCGR3B, BGLAP, LGALS8, CNTN1, FAM107A, IL4, EIF4G2, CTSF, HNRNPA2B1, ADM, CST7, SELL, HP, TGFB2, HSP90AB1, CDH5, S100A9, MMP9, SGTA, CNDP1, DUSP3, ABL2, NSFL1C, SMPDL3A, RAD51, GHR, ARID3A, PYY, ISLR2, RTN4R, ICAM5, NTF4, PLXNB2

Column: pbio.3002607.s031.xlsx-C3vsC124-S7_Data_Differentially_expressed_proteins_in_the_Knight_ADRC_Knight-C3_vs_Knight-C124
Genes (388): PTK2, CX3CL1, FUT5, FGF12, PLA2G10, PIK3CG, GPC6, CST4, SLC25A18, PRKACA, CXCL6, CAMK1, EDA, KREMEN2, LRRK2, FGF17, ASGR1, APOD, CA10, ANXA5, SPARC, IL6, CD47, THBS4, UBE2N, IDE, IDS, IL10RB, GP6, C1QBP, HHLA2, IL37, CAMKK1, CCL3L1, DDR2, TEC, AIMP1, CHST2, COL23A1, CLEC11A, MATK, RETN, FGF5, SIGLEC6, NAGK, UNC5C, CCL5, GDF15, CXCL1, KIR3DS1, LRPAP1, CFD, LCMT1, IL11, JAML, DCTN2, NCR2, MSR1, COMMD7, SEZ6L2, IL2RG, CRLF2, COTL1, CTSF, SELE, EPHA3, HSP90AB1, CA4, CYP3A4, VTN, CLU, L1CAM, NAPA, FCN2, CD109, CAMK1D, LGALS9, RXFP1, LDHB, PDE1A, HPGD, PA2G4, IGFBP7, CD274, FGF7, UNC5D, STK16, DSG1, ACVRL1, SPOCK2, F7, MAPT, KIT, ALB, IBSP, CNTF, TNFSF18, TNFSF8, FGF18, EPS15L1, DHH, SHC1, BRF1, TPT1, CCL25, CNTN4, EEF1B2, SHH, CAMK2A, CDH5, APCS, BMP7, CXCL10, AMIGO2, TPO, PRLR, CXCL13, KIF23, CA13, NLGN4X, LAYN, CD22, EHMT2, ERP29, TYK2, PAFAH1B2, GPI, RAD51, NACA, BMPER, BAD, KIRREL3, BGLAP, CCL22, GCKR, PLA2G5, CFL1, WIF1, MBL2, CHKB, ENO2, TPM2, NR3C1, CALR, CPNE1, PEX5, SNX4, AREG, UBE2G2, APOB, CDH6, NOG, CCL21, ESD, GFRA2, ANK2, PDK1, PTPN1, DIABLO, CYCS, TG, EIF4EBP2, PCSK7, NXPH1, FGF8, ARID3A, ADGRE2, NTN4, NPPA, CCL24, MAPK3, MMP14, GAPDH, SPOCK1, C3, CDH1, POR, ENTPD5, PRDX5, ANG, FLT3LG, ACP5, VEGFC, PRKCZ, HIPK3, EPHA5, ANGPT1, NMT1, EFNA5, PPIF, BMPR2, SERPINE1, EPHA1, TPSG1, RAC1, IL1R1, FGF16, CADM1, HDAC8, SYNCRIP, CADM3, SOD2, CASP10, GRAP2, ROBO2, EFNB1, AGR2, NTRK3, IL20, MAP2K2, RPS27A, OSM, ACE2, YWHAE, CNTFR, RAN, NRP1, MDM2, LMNB1, SLITRK5, ZAP70, KLK4, CNTN5, FLRT1, MRC2, P4HB, METAP2, ADGRG5, PLCG1, HSD17B10, CHRDL1, TFPI, PCSK9, LMAN2, TNFRSF13B, AGRP, BCL2A1, UCHL1, IL24, PRKCI, AKT2, AHSG, ADAM9, ANGPT4, YWHAZ, IL1RN, UFM1, MMP7, EPB41, MMP8, CD209, IGF2R, APOE, PRKCD, MAPKAPK3, SRC, GREM1, IL10RA, TNFRSF11B, ING1, METAP1, FGF6, GP1BA, ARPP19, PI3, PAK5, PDCD1LG2, KPNB1, CST7, ENTPD1, DPP7, ARSB, PRSS22, ICAM5, NCAM1, PPA1, PDGFRB, LGALS4, IL22RA1, SERPINA10, IL36B, RB1, LY86, SIGLEC14, BTC, TNFSF13B, GDF9, ENTPD3, NTF4, CCL1, PIANP, FGF4, EPHA10, RPSA, LRP8, ATP5PO, KLRK1, MEPE, LTBR, IGFBP2, MSTN, EFNB3, TMPRSS15, IL20RA, HJV, PTHLH, SNCA, FGF9, IL13RA1, UBE2L3, SPHK1, TNFSF11, TNFRSF18, MAPK1, PECAM1, CTSE, STAB2, IL17D, TGFB1, PGK1, TPI1, IL18R1, IGF1, IL34, GRK2, PTEN, RPS6KA3, DYNLRB1, CCL27, MAP2K4, SGTA, FAM3D, JAM2, HP, LGALS7, PROC, IL36A, IL3RA, CSF3R, CDC37, FGFR4, IMPDH2, MMP13, IL1RAPL2, CD200, ANXA6, CLEC7A, CD63, XCL1, CLC, KYNU, CDON, MAPKAPK5, BCL2L1, AURKA, PDXP, PDE7A, EFNA4, BCL2, CCL15, VCAM1, CD93, RAC3, H2BC21, NRCAM, WNK3, CXCL12, PLA2G2A, DNAJB1, CKAP2, CD80, HIF1A, BCAM, ADAMTS15, SEMA3A, IL17B, PDE4D, CAMK2D, IDUA, PLXNB2, AFM, KLK12, CA7, KLK6, CCL23, NME2, GDF2, YWHAB

Column: pbio.3002607.s031.xlsx-C4vsC123-S7_Data_Differentially_expressed_proteins_in_the_Knight_ADRC_Knight-C4_vs_Knight-C123
Genes (535): IFNA2, PRKCG, GP1BA, STIP1, GRK2, IL17B, PGD, H3C1, SPHK1, HNRNPA2B1, MAP2K4, EFNB1, ADCYAP1, IL15RA, ANK2, MAPK14, UBE2I, SPINT1, TLR4, MIF, ACVR1B, PDGFA, NAGK, TNFSF18, ANG, PGM1, NME2, EFNA2, XPNPEP1, ANXA1, TEC, TNFRSF8, PLCG1, VTA1, APOB, PLXNB2, TNNT2, UBB, MMP16, CLEC11A, CD38, BCAR3, ACY1, DYNLRB1, IMPDH1, MAPK3, PDE2A, SERPINE2, PRSS22, DUSP3, IL3, SCARB2, THBS4, LY86, AKR1A1, SIGLEC14, FER, BIRC7, MAPK11, S100A4, FGFR3, JAM2, HK1, SMAD2, EIF4A3, YWHAZ, JUN, TNFRSF13B, UFM1, CDH15, PDIA3, NTRK2, RGMA, CASP3, NID1, AK1, IL1RAP, ACAN, CCL13, CHL1, GSTP1, CHEK2, SIGLEC6, COL18A1, HMOX2, UCHL1, CAMK1, ANP32B, DNAJB1, F3, HSPD1, RGMB, LGALS3, TGFBR3, TNFRSF11A, NEGR1, FUT5, SLAMF7, ASGR1, CAMK2B, CSNK2A1, ACVRL1, LRIG3, FGR, RPS27A, SHH, ANGPT1, ECE1, CCL20, MUC1, EIF5, DNAJC19, TNFRSF1B, MSR1, ADM, MST1R, YWHAB, PSMA2, KLK14, DCTN2, TYRO3, ADAMTS4, CSK, DDC, CAPG, MPL, PDPK1, CMPK1, AIP, CDC37, SLITRK1, CLIC1, GAS1, MET, APP, RPS6KA3, PGK1, PRKCA, AIMP1, GPNMB, FGF8, ADIPOQ, EPHB4, LCMT1, CNTN2, GREM1, CD84, THBS1, BRF1, RARRES2, SRC, CD177, C1R, TPM1, PRDX1, PLG, NPPB, CA9, ADGRG5, CA7, HAT1, PLAT, CXCL1, SPOCK1, MAP2K2, HAVCR2, PRKCB, SPHK2, SEMA6A, CXCL5, KDR, GNS, GSN, FABP1, ENTPD3, AGRP, CCL23, CST3, MCL1, CTSG, LMNB1, TPM4, HNRNPAB, NAPA, FAM3D, GOT1, ING1, NOG, MAPKAPK3, CLC, METAP1, MBL2, CNTN4, PROC, PRKACA, CNDP2, SBDS, CTSD, SERPINA4, TIMP2, MASP1, SERPING1, EPHB6, SNRPF, LCK, CSRP3, PRL, IL6ST, PTHLH, PA2G4, LGALS8, BTK, GPI, EIF4H, CHKB, RNASEH1, LAYN, H1-2, SET, FGF12, CNTFR, LILRB1, KPNB1, CASP2, PSMA1, JAK2, IL34, A2M, ASAH2, LIN7B, NCAM1, ADAMTS13, LGALS2, PCSK9, FGF10, NTRK1, SHC1, GDF5, DKKL1, PPP3R1, CD48, ALCAM, CCL15, CCL11, STK17B, BMPR1A, MMP17, HGF, GAPDH, EHMT2, ERP29, IDE, FABP3, WFIKKN2, AURKB, PPIB, TGFB2, C5, BMPER, F11, GRN, RTN4R, DYRK3, EFNA3, GSTA3, RASA1, SOD1, ANXA2, RXFP1, HSP90AB1, NTN1, PRSS27, IL16, SOD3, IMPDH2, KLK13, ERBB4, PSMD7, CAMKK1, NACA, ERBB2, VSIR, BCAM, COMMD7, HSD17B1, MATK, PECAM1, KLK8, EFNA4, PI3, PRKCI, CAMK2D, CCL4L1, IL37, CRK, KIR2DL4, PDGFB, PEX5, MSN, HAAO, FETUB, EFNB2, SERPINA3, TYK2, GFRA1, IL36B, PTPN6, IFNA10, SMOC1, LRP1B, IL17RA, FABP5, GRB2, PYY, STAT6, EFEMP1, CRLF2, STX1A, SEMA5A, EIF4G2, ISG15, CTSA, IL36A, HTRA2, BMPR2, AMH, BTC, H2AC25, PDE11A, MAPK8, RAC3, SST, CCL3L1, ENTPD5, KIT, FN1, ENO2, RETN, MEPE, CXCL8, EGFR, MMP2, ESAM, LSAMP, CD209, TMPRSS15, GNLY, ESR1, PDE7A, RAD51, NOTCH3, MFRP, CHGA, TIMP3, FSTL3, CRYZL1, LDHB, CKM, SNX4, UNC5C, TG, REN, BMX, PRKCZ, MAPT, CFC1, PRKCQ, EFNA5, HIF1A, EPHA3, ABL2, SERPIND1, IL6R, CYCS, AGER, ADAMTS15, PDE4D, LRPAP1, APOM, CD200, BID, HHLA2, CPNE1, OPCML, PSME3, FCN1, PON1, PRLR, RSPO3, H2BC21, EIF4EBP2, EIF5A, CPE, PPIF, NRCAM, PDE5A, CALR, TGFBI, SELP, CRISP3, FLT3, GDI2, PSME1, CD4, CBX5, IL17RB, CHIT1, NID2, SFN, NRXN1, FGFR4, CCL18, ACE2, KLK3, DCTPP1, NAAA, RBM39, TPT1, ISLR2, SYNCRIP, PKM, IL20RA, ANGPT2, S100A6, CD80, SNAP25, APOA1, SSRP1, AREG, IL2, CNTN5, DDX19B, CDKN1B, CD55, FGF2, SLC25A18, CMA1, CADM3, XRCC6, IFNL2, HK2, DYNLL1, CSF1, CD59, HDAC8, CFHR5, ICOS, ATP5F1B, ICAM1, FYN, PLXNC1, NME1, WNK3, PRDX5, DAPK2, PPID, FCGR2A, HDGFL2, GFAP, HSD17B10, LYN, AKR7A2, CD274, PARK7, RAN, CST7, LIFR, IGFBP5, ZNRF3, HEMK2, BCAN, TAGLN2, CTSB, TNFRSF18, DBNL, PDCD1LG2, POR, IGFBP2, IL22RA1, SERPINA1, SGTA, YWHAQ, EPS15L1, STAT3, PTPN11, ANXA6, OMD, HS6ST1, IL25, PGLYRP1, TNC, EPB41, CD163, S100A12, IL11, TNFSF13B, ESD, TPO, CTSS, CD93, BCL2, AFP, CD5L, ADGRE2, TK1, CCL28, CKB, PRDX6, GFRA2, CDH5, YES1, NRXN3, KEAP1, CTSH, PSMA6, LGMN, TNFRSF9, EPHB2, SUMO3, SERPINC1, BCL2L2, SEMA3E, DDR1, HBEGF, IL1RN, CTSE, STUB1, MAP2K1, OSM, DIABLO, NTF3, PROK1, AKT2, PTPN2, LMAN2

Column: pbio.3002607.s031.xlsx-ADvsCO-S7_Data_Differentially_expressed_proteins_in_the_Knight_ADRC_all-ADs_vs_Control
Genes (13): HSPD1, SERPINA6, PRKCZ, CTF1, SMOC1, UCHL1, PRDX5, PRTN3, PTPN11, MDK, HGF, IGFBP7, KIRREL3

Column: pbio.3002607.s034.xlsx-Syngo_C4vsCO-Unnamed_1
Genes (289): NPPA, GABRR2, ERBIN, ADAM22, RALBP1, SYNJ1, ANO6, WFS1, RAB3C, MAP1LC3A, GAD2, ANO2, SLC30A1, RIMS1, SYNPR, TRIM3, KCNJ9, EIF3L, ATP6V1B2, WNT5A, LAMB2, RTN3, RAB1A, VAMP4, CLTC, USP46, PTPRO, FZD8, CDH8, ACTR2, ITGB5, HNRNPD, RAC1, NPY5R, EZR, HNRNPLL, FYN, GRIK2, AP2M1, PLPPR4, SNAP25, VCAN, MECP2, GRID2, ARL6IP5, EIF2S1, GAP43, GDI1, SST, SCN2A, EIF2S3, KCNC4, KCND2, SYT4, YWHAE, ATP6AP2, WASF3, GIT1, ADGRB3, KIF5A, HNRNPA1, SLC1A6, GHRL, GRIK1, YWHAQ, RNF216, ACAN, LRFN3, PAFAH1B1, ITGA5, WASF1, RBMX, PRKN, PFN2, ATP2B1, HAP1, DNM3, GAD1, RAB3B, DGKI, DNM1L, RAB11A, ADGRL1, DOCK7, SLC9A6, YWHAG, RAB18, SCG2, PLXNC1, AXIN1, GRIA3, PLXND1, PIP5K1C, PPP3CA, DRD2, CDC42, CRKL, VPS35, BDNF, GPHN, NECAP1, STX12, IGF1, ATAD1, AKT1, GABRG2, SKP1, RAB27B, PENK, CACNA2D1, DAG1, ATP6V1C1, PLCB4, EXOC2, ABHD17A, PARN, APOE, SYP, CTNND2, UNC13C, SLC8A1, HABP4, RGS7, ARHGAP39, ATP6V1G2, SRC, VCP, RPS6KA6, SH3GL1, NPY, DBN1, STXBP5L, PTEN, PLCXD3, SLC6A9, AGAP3, HNRNPH2, GDI2, CNTN6, SYT11, ATP6V1D, NSF, ITGA8, MRPL55, APLP2, CYTH2, GLRA2, C1QL1, SLC6A5, ATP6V1E1, LRRTM2, GPER1, VPS29, WNK1, FBXO2, EFNB1, PPP3CB, NSG1, SPTBN1, RPL15, C1QBP, NPTN, TIAM1, HPCA, CASKIN1, RAB2A, PPFIA2, EPN1, ACTG1, OLFM2, SNCA, CFL1, NEDD4, NUFIP1, CAMK4, NTNG1, DNAJC6, APP, BCAN, ATP6V1H, KIF5C, NOS1, ADRB1, TMEM163, GRM4, YWHAZ, RPL4, RAB6A, ATP6V0A1, MARCKS, CANX, LRFN1, STX2, BAIAP2, CALB1, DVL3, SEMA4B, LASP1, KLHL17, PLCG1, CHRNE, EEF1D, ATP6V1G1, STX4, FZD9, NAPB, OPRD1, ATP6V1A, VDAC1, DVL1, RAB1B, DROSHA, GRID2IP, LRRC4B, LAMA5, ROCK1, LRRC4, CACNG7, PPP1R9B, ADORA2A, CAP2, PLCB2, SNX27, CHRM2, ACTB, NLGN1, SEPTIN8, GPC4, ARF4, LRFN4, INA, TUBB2B, TUBB, DLG5, ABHD17C, NCAN, PLCB3, FILIP1, EIF3E, CLTA, PTPRS, SCAMP1, SYT1, SEMA3F, TDRD5, CALD1, YES1, STK38, IGF1R, SCRIB, MARK2, CBLN1, PPP2CA, CTBP2, GPM6A, ADORA2B, YWHAH, GRIA4, DMXL2, MAPK9, WDR7, SNX14, ABL1, EIF4A3, SGIP1, PAK1, TENT2, DAGLA, AP2B1, TSPAN7, SLC32A1, GUCY1B1, RAB5A, PPM1H, DNAJB1, DACT1, RAB33B, PRKCI, AP2S1, MDGA1, DOCK1, PTPN23, NRXN3, RELA, EXOC4, SLC17A8, ADRA1A, MAP2K1, PSD2

Column: pbio.3002607.s034.xlsx-Syngo_C4vsC123-Unnamed_1
Genes (473): CACNG5, MAPK8, ATP6V0A1, GRIN2A, ATP6V1A, CCK, MAPK10, ASAP1, MYO5B, ARHGEF2, PRKCI, ATP2B1, EIF3E, CLCN3, SLC1A6, GRIP1, ANKS1B, KIF5A, GLRB, RPS6KA6, EZR, NR3C1, PPP1R9B, PRKAR2B, APC2, CLTA, ATAD1, CLSTN2, ARL8B, RPL15, ARF4, AXIN1, ACAN, APLP2, MAPK1, CDKL5, BDNF, STON2, RAB18, RALBP1, DGKE, LRRC7, AKAP5, GRIA1, SNX14, ARHGAP39, CNTN6, VPS11, PFN2, SNX16, SLITRK4, PRKAR1A, YWHAH, IGF1, EPHA7, PPP2R1B, PAFAH1B1, PPP3CB, GRM3, TTYH1, MAP2, APP, GLRA2, PTPRZ1, VCPIP1, SACM1L, SLC30A1, GAP43, RPS6KC1, DVL3, SEC22B, SGIP1, SEPTIN6, ATP6V1G1, SVOP, CNKSR2, ADAM23, GPHN, PPP1R9A, CTNND2, PLPPR4, NLGN1, LRFN1, CYTH2, SYNE1, WNK1, GPM6A, DNAJB1, MECP2, SCG2, LIN7A, GRM1, SNAP23, C1QL3, MAGI1, NAPB, HTR7, ACTR2, VAPA, ROCK1, NEFM, SCRN1, GABRA3, ARPC2, CHRM2, TUBA1A, GPER1, SEMA4B, PIP5K1C, NAPG, MAP1LC3A, AP2B1, YBX3, CACNA2D1, EIF4EBP2, HNRNPLL, YWHAQ, ITPR3, ERBB2, ATP6V1D, CLSTN3, CDK5, GIT1, NPTN, SLC17A6, RAB5A, PRKCE, LAMB2, ABL1, ATP6V1G2, KCNQ5, SLC9A6, EEF2K, PARN, VPS18, GABRA1, EIF5B, EEF1D, ABHD17A, SST, GHRL, HTR2A, PAK1, IGF1R, NOS1, ADRA2C, STXBP5, SCN2A, HNRNPU, HPCA, BCR, AKT1, CRKL, DVL1, ARFGEF2, CANX, SV2A, NUFIP1, TRIM3, RAB3A, LRRTM3, ARHGEF9, RTN3, CLU, CFL1, EIF4G1, RPL4, DCC, ADGRL1, HTR5A, ACTN2, RAB1A, ATP6AP2, GABRB3, BCAN, ADCY8, MAP2K1, HCN1, BLOC1S6, NECAP1, DNM3, KCNC4, SCRIB, C1QBP, NEFL, STAU2, FRMPD4, DMXL2, VCP, RAB6A, ACTR3, SLC8A1, TSPAN7, FZD1, VPS16, VCAN, USP46, ADRB2, SLC3A2, ATP6V1B2, AMPH, SLC8A3, PTPRD, HABP4, RNF216, KPNA2, ANO6, GABRB2, HNRNPUL1, PSD2, GSK3B, CLTC, CDH23, SLC17A8, CTTNBP2, MDGA1, C1QL1, HAPLN1, PPP3R1, EXOC4, PPM1H, STXBP4, RAB2A, CAP2, NSF, ADORA2A, CPEB4, NCAN, LAMC1, PRKN, EIF4E, YES1, GABRA4, PLCB1, GRIK2, LGI1, GRIN2C, NLGN2, VPS35, ANO2, TUBB, SNX4, GDI2, DNAJC6, YWHAE, AKR1A1, SNAP25, SLC16A7, GRIA2, EIF3L, INA, NETO1, ELAVL4, SLC32A1, SLITRK3, AP2S1, EPHA4, PAK3, ERC1, ADAM22, VHL, GAD1, STX6, CACNG7, PPFIA1, SCAMP1, DLG3, CNR1, CDH8, NPY, KCNJ3, RAB11A, PTPRO, ITGB5, ATP6V1H, EIF2S1, EGLN1, GPC4, ATP6V1F, APBB1, NPY5R, CPNE6, WASF3, SYT11, ADORA2B, SKP1, DPYSL3, STAT3, CADPS, NTRK2, RAP2A, RAB8B, RAB7A, GRK3, SH3GL2, RAB33B, SLITRK2, AP2M1, TPD52, MAPK9, EEF1A2, HNRNPH2, VAMP1, EFNB1, DOCK7, PPP2CA, PPP2R1A, WFS1, ARPC5L, LRRTM2, PPP1R1B, VDAC1, SNCA, ERBIN, PPFIA2, DLG2, GSG1L, ATP6V1C1, CPEB1, PPP3CA, HNRNPD, CDH9, FZD8, EPN1, LRRC4C, EIF5A, HAP1, ACTB, DNM1L, VGF, CALY, NBEA, SCN8A, YWHAG, CAPZB, RANBP6, GDI1, RGS7, GRIA4, EPS8, PIN1, SLC2A4, RTN4, GRIK5, GABRG2, ATP1A3, NRCAM, SYT1, GIT2, RAB3C, YWHAZ, RAB4B, OPHN1, KCNA4, LASP1, SYN2, EIF3I, VAMP4, KCNC2, GRIA3, NSG1, GRIK1, CALB1, SLC29A1, CDH13, NRG2, MARK2, GUCY1B1, ACTG1, DOCK1, MYO5A, RGS7BP, CTBP2, SEPTIN11, FBXO2, PAK5, TNIK, STK38, IL1RAP, ATP6V1E1, SYNJ1, EPHB1, CASKIN1, FAM81A, STXBP5L, SCN1A, NRXN3, FZD9, BCAS1, CDC42, GAD2, SEMA3F, PLXNC1, WASF2, WLS, PRKCA, NEDD4, GRM5, ATP8A1, RELA, DGKI, ARF1, EIF4A3, SLC1A2, RAC1, DLG5, SYP, CHRNA5, SYT4, BAIAP2, MPP2, GRIN2B, RAB27B, SNCB, FZD4, STX12, CALD1, CTNND1, PLCG1, OLFM2, ATP6V0D1, CNTNAP2, FLRT3, SPTBN1, CHMP2B, GAPDH, PLCB3, DAG1, AP1G1, NRN1, ELAVL2, WASL, FYN, GABRE, EXOC2, EIF2S3, CHRNE, AGAP3, CACNB4, ATP6AP1, SLC18A1, ADRA1A, RAB3B, LAMA5, TAOK2, SYNPR, ARL6IP5, KCND2, CAMK4, LRRC4B, VPS29, WDR7, HNRNPK, SV2B, PLCB2, MAL2, GLRA3, SV2C, LRRTM4, STX16, MRPL55, ABHD17C, SLITRK1, SNAP91, KCNJ6, CORO1A, WASF1, PLCXD3, CHRNB1, KPNA1, SH3GL1, EIF6, LRFN3

Column: pbio.3002607.s034.xlsx-Syngo_MSBB_C1vsCO-Unnamed_1
Genes (537): RGS7BP, GSK3B, RPL7A, VPS33B, ATP2B1, NLGN1, ARPC2, EPHA3, LRFN3, RPL30, PARN, DNAJC6, GLRA1, RAP1A, GUCY1B1, NSF, PENK, ERC2, PPP1R9A, APPL1, CNKSR2, CNIH3, PPP2R2A, RAB4A, RAB10, PPP3R1, ALDOC, GRM7, WNK1, SVOP, KCNC3, CACNB4, SNX4, TUBA1A, HNRNPH1, MAP2, TSC1, RPH3A, KPTN, LRFN5, PRKCB, OGT, RAB21, ELAVL2, PAK3, LRRK2, NECAP1, UNC13C, VCP, ACTR2, SYNPR, SYT11, RIMS2, EIF6, GRIA3, CCK, PIN1, SEMA4B, OPRM1, RPL27, RPL5, GRIN2B, CPEB4, GDI2, PRKN, RPL23, EIF4B, PRKAR2B, KLHL17, RPS7, EEF1D, KCNQ5, RPL7, MAPK10, PLCXD3, RPS3A, ADGRB3, DNM3, WDR7, STX4, GLRA2, MDGA1, CUL3, RPL37A, USP46, CADPS, ABL1, PLPPR4, CLTA, SRGN, GRP, CDC42, AGAP3, YWHAZ, FLRT3, PPM1H, MYO5A, SLITRK4, HIP1, LIN7C, VPS45, RPL9, GABRA4, PPFIA1, CTNNB1, ARHGAP22, EIF2S1, SNAP91, RPS15A, AP1S2, RPL27A, PURG, WASF1, YWHAG, HNRNPA3, PHB1, RAB3C, NRXN1, CACNA1A, ABI1, RPS13, MRPL55, RPS28, LAMA5, CDH10, RPS23, DNM1L, ATP6V1G2, HNRNPH2, SLC17A6, DVL3, RPL10, P2RX7, GRIK4, CDKL5, AXIN1, RALA, LIN7A, TENT2, LAMC1, FAM81A, FRMPD4, MARCKS, RPS6KA6, ABL2, TSPAN7, GRM4, ATP6V1C1, UBE3A, PLXNC1, KCNMA1, ROCK2, BIN1, RPS6, GPM6A, CNTN1, SPTAN1, TDRD5, IGF1R, GABRA2, DGKI, FILIP1, EIF5B, VAMP3, EFNB2, EPHB2, GABRA1, RBMX, CTTN, PPP3CB, STX12, SNX6, DOCK1, AMPH, GRIP1, NETO2, RPL12, RAB3B, RNF19A, RAB11A, VCPIP1, NPTN, TPD52, GLRA3, SCN1A, MAPK14, NUFIP1, GABRG2, ATP6V1D, CLTC, NRXN3, PAK1, TACC3, PIP5K1C, KCNA4, BLOC1S6, PPP2CA, SNX14, SNX16, ATP8A1, HNRNPA0, MDGA2, RAB11B, RAP2A, AKAP7, CNTNAP2, SH3GL3, PSD2, RAPGEF4, STX6, GPC2, NGDN, CACNG7, SLC6A9, SNAP47, RPL36, STXBP5, EIF3D, CANX, CAMK4, ITPR1, NUMB, ANKS1B, SCN2A, STXBP5L, CPEB2, MAPK9, GAD2, RPL35A, PPP3CA, RPLP0, ATP6V1F, LRRTM2, KCNJ3, DLGAP1, KCNC2, ACTC1, GNB5, GRIA2, ADAM23, HOMER1, WASL, GABRB3, OPRK1, RPS3, ADGRL2, NBEA, VAMP4, RPL26, HIP1R, DICER1, MAGI3, RAB2A, NTN1, CPSF2, HCN1, ADGRL3, PLEKHG5, CRIPT, STK38, RAB6B, PRKCE, STK38L, DGKB, GABRG3, PFN2, VAPA, ATAD1, PAFAH1B1, LRRTM3, GRIK2, ADAM22, HAPLN1, GRM8, NETO1, EXOC4, VDAC1, RPS24, NEFL, APP, PCBP2, SEPTIN7, ARF4, RPL19, ITPR3, SLC8A1, PRKCI, SEMA3A, SYN2, HNRNPLL, RPL32, SNCA, VPS16, ARFGEF2, SCAMP1, SCG2, ATP6V1A, MAPK8, HNRNPUL1, RPS8, RPS19, GUCY1A1, EXOC2, PLCB1, ALK, AKR1A1, PTEN, FBXO45, RPS25, PTPRO, IL1RAPL2, GLRB, GRIN2A, CACNA2D1, CHD4, FRRS1L, NCKAP1, EEF2K, EPHA4, SLC16A7, CDH23, ERBB4, CAP2, SYT1, GAD1, PLCG1, GRID2, RAB6A, DGKE, ATP6V1G1, NAPB, ELAVL4, RTN4, SNAP25, PAK5, RPS18, VPS35, PRKAR1A, SLC1A1, TMEM163, FUBP1, DLG5, HSPA8, HTR5A, SCRIB, MARK2, SLC9A6, RPL24, KALRN, VPS11, ABHD17B, ARL6IP5, GRIA4, RAB8B, LRRC7, CNTNAP4, DMXL2, RPL4, CNTN5, GABRB2, BLTP1, PPP2R1B, RHEB, NRCAM, DGCR8, RPL34, SRCIN1, RAB18, ATP6V0A1, GPHN, GABRA5, EIF3I, RPL10A, SLC17A8, RAB14, RPS27, HTR7, CHRNA10, CDH9, PLS3, RPS14, TSC2, PICALM, AP2M1, ATP6V1H, QKI, EIF3E, DIAPH1, EIF4G2, BLOC1S1, RPS11, CTBP2, RAB1A, ATP6V1E1, RPS5, RPL3, SH3GL2, CAMKV, EEA1, EIF5, HPCA, AKAP9, PCDH17, PPA2, KPNA2, RPS20, CHMP2B, ARL8B, RAB27B, ARHGEF9, SYNJ1, ITGA5, SYT10, PPFIA2, RAPH1, HNRNPK, EPHA7, ATP6AP2, C1QBP, CNR1, SLC16A1, EIF4E, SYPL1, RANBP6, ARC, SYP, KCND2, LPAR2, CHRM3, PPFIBP2, NRG2, C1QL3, DLG3, EIF2S2, INA, RPL38, IL1RAP, ACTR3, RGS7, USP8, FMR1, STXBP3, EIF3L, DMD, STX7, CALB1, RPL15, TPRG1L, WASF2, RAB5A, AP2S1, NF1, CACNB2, MAL2, GAP43, HNRNPUL2, RAB4B, HTR2A, RIMS1, STAU2, GRM5, ARHGAP39, SCN8A, PTPN23, CADPS2, NR3C1, CAPRIN1, RPS6KC1, EIF2B2, CALCRL, SEPTIN6, RPL31, RPS27A, GRIN3B, NAPG, GRIK1, EPS15, ADORA2A, RPL6, SHISA7, MAPK1, ANXA1, AAK1, ATP6V1B2, CPEB3, NECTIN3, NPY5R, RPS6KB1, KCNN2, EIF2S3, CASK, ADGRB1, KPNA1, CNN3, DCC, MYO9A, GABRA6, SKP1, SACM1L, RELA, RPL21, GAPDH, SDCBP, CDK5, RPL28, ANO2, VAMP7, AKAP5, YWHAQ, SH3GL1, ABI2, SPARCL1, SEPTIN5, RAB33B, CDH8, YWHAH, NSG1, DNM2, CNTN6, RPSA, GRM3, SYT4, RPL35, VPS29, EVI5, RTN3, GRK3, RABEP1, NTNG2, ADAM10, RPS9, SGIP1, CLCN3, SV2B, ADRA1A, RPS4X, AP1G1
